Source: Rummagene, which extracts columns of genes from supplementary tables. Genes are given as human symbols even where the study used another organism, and not in the table's order.

Genes (453): ALX3 ARGFX ASCL1 ATF2 ATF3 ATF4 ATOH7 BARX1 BARX2 BATF BATF3 BCL11A BHLHA15 BHLHE22 BHLHE23 BHLHE40 BHLHE41 BNC2 BSX CDX1 CDX2 CDX4 CEBPA CEBPB CEBPD CEBPG CLOCK CREB1 CREB3 CREB3L4 CREM CTCF CTCFL DLX1 DLX6 DMRT3 DMRTA1 DMRTA2 DMRTC2 DPRX DRGX DUX4 E2F4 E2F6 E2F8 EBF1 EBF3 EGR1 EGR4 EHF ELF1 ELF2 ELF3 ELF4 ELK1 ELK3 ELK4 EN1 EN2 EOMES ERF ESR2 ESRRA ESRRB ETS1 ETS2 ETV1 ETV2 ETV4 ETV5 ETV6 ETV7 EVX1 EVX2 FEZF2 FIGLA FLI1 FOSL2 FOXA1 FOXA2 FOXA3 FOXB1 FOXC1 FOXC2 FOXD1 FOXD2 FOXD3 FOXE1 FOXF2 FOXG1 FOXH1 FOXI1 FOXK1 FOXK2 FOXL1 FOXN3 FOXO4 FOXO6 FOXP1 FOXP2 FOXP4 FOXS1 GABPA GATA1 GATA2 GATA4 GATA5 GATA6 GBX1 GBX2 GCM1 GCM2 GFI1 GLIS2 GMEB2 GRHL1 GRHL2 GSC GSC2 GSX1 GSX2 HAND2 HES2 HES6 HES7 HESX1 HEY1 HEY2 HIC2 HINFP HLF HMBOX1 HNF4A HNF4G HOXA10 HOXA3 HOXA4 HOXA6 HOXA7 HOXA9 HOXB1 HOXB13 HOXB2 HOXB3 HOXB4 HOXB6 HOXB7 HOXB8 HOXC10 HOXC12 HOXC13 HOXC4 HOXD10 HOXD12 HOXD4 HOXD8 HOXD9 IKZF1 IKZF2 INSM1 IRF2 IRF4 IRF7 IRF8 ISL2 ISX JDP2 JUN JUND KLF1 KLF10 KLF11 KLF12 KLF13 KLF14 KLF15 KLF16 KLF17 KLF2 KLF3 KLF4 KLF5 KLF6 KLF7 KLF9 LBX1 LBX2 LHX2 LHX5 LHX9 LIN54 LMX1A LMX1B MAFF MAZ MEF2A MEF2C MEF2D MEIS1 MEIS2 MEIS3 MEOX1 MEOX2 MGA MIXL1 MNX1 MSANTD3 MSX1 MXI1 MYB MYC MYF6 MYOD1 MYOG MZF1 NEUROD1 NEUROG1 NEUROG2 NFATC3 NFATC4 NFIA NFIB NFIC NFIL3 NFIX NFKB1 NFKB2 NFYA NFYB NFYC NHLH1 NKX2-2 NKX2-3 NKX2-4 NKX2-5 NKX2-8 NKX6-1 NKX6-2 NKX6-3 NOTO NR1D1 NR1D2 NR1I2 NR1I3 NR2C1 NR2C2 NR2F1 NR2F2 NR4A1 NR4A2 NRL OLIG1 OLIG2 OLIG3 ONECUT1 ONECUT3 OSR1 OSR2 OTX1 OTX2 PATZ1 PAX2 PAX3 PAX4 PAX8 PBX1 PBX2 PBX3 PDX1 PHOX2A PHOX2B PITX1 PITX2 PITX3 PKNOX1 PLAGL2 POU2F1 POU2F3 POU3F1 POU3F2 POU3F3 POU3F4 POU4F1 POU4F3 POU5F1 POU5F1B POU6F1 POU6F2 PPARD PRDM1 PRDM9 PROP1 PRRX1 PRRX2 RAX RAX2 RBPJ REL RELA RELB RFX2 RFX5 RFX7 RHOXF1 RORA RORB RORC RREB1 RUNX2 RUNX3 RXRG SATB1 SCRT1 SCRT2 SHOX SIX1 SIX2 SMAD2 SNAI1 SNAI2 SNAI3 SOHLH2 SOX10 SOX12 SOX13 SOX14 SOX15 SOX18 SOX2 SOX4 SOX8 SOX9 SP1 SP2 SP3 SP4 SP5 SP8 SP9 SPIC SREBF1 SREBF2 SRY STAT1 STAT3 TBP TBR1 TBX1 TBX15 TBX2 TBX20 TBX3 TBX4 TBX5 TCF12 TCF21 TCF3 TCF4 TCF7 TCF7L2 TEAD1 TEAD2 TEAD3 TEAD4 TFAP2A TFAP2B TFAP2C TFAP4 TFDP1 TFEB THAP1 THRB TLX2 TRPS1 TWIST1 UNCX USF1 VAX2 VENTX VEZF1 VSX1 VSX2 XBP1 ZBED2 ZBED4 ZBTB11 ZBTB12 ZBTB14 ZBTB17 ZBTB18 ZBTB24 ZBTB26 ZBTB32 ZBTB6 ZBTB7A ZBTB7B ZBTB7C ZEB1 ZFP14 ZFP57 ZIC1 ZIC4 ZIC5 ZIM3 ZKSCAN1 ZKSCAN5 ZNF148 ZNF175 ZNF184 ZNF189 ZNF211 ZNF213 ZNF214 ZNF24 ZNF257 ZNF263 ZNF274 ZNF281 ZNF317 ZNF324 ZNF331 ZNF341 ZNF35 ZNF354C ZNF384 ZNF416 ZNF417 ZNF449 ZNF454 ZNF460 ZNF524 ZNF530 ZNF549 ZNF574 ZNF610 ZNF652 ZNF667 ZNF680 ZNF682 ZNF692 ZNF701 ZNF707 ZNF708 ZNF740 ZNF75A ZNF766 ZNF768 ZNF770 ZNF784 ZNF85 ZNF93 ZSCAN21 ZSCAN29
Column: 41467_2025_60831_MOESM3_ESM.xlsx-Sup_data_file_9-Unnamed_6

Genes (415): ALX3 ARGFX ARNT2 ASCL1 ATF2 ATF4 ATF6 ATOH7 BACH1 BARX1 BARX2 BATF3 BCL11A BHLHA15 BHLHE22 BHLHE23 BHLHE41 BNC2 BSX CDX1 CDX2 CDX4 CEBPD CEBPG CLOCK CREB3 CREB3L4 CTCFL CUX1 CUX2 DLX1 DLX6 DMRT3 DMRTA1 DMRTA2 DMRTC2 DUX4 DUXA E2F1 E2F2 E2F3 E2F4 E2F6 E2F8 EBF1 EBF3 EGR1 EGR2 EGR3 EGR4 EHF ELF1 ELF3 ELK1 ELK3 ELK4 EMX1 EMX2 EOMES EPAS1 ERF ESR2 ETV1 ETV2 ETV3 ETV5 ETV6 ETV7 EVX1 EVX2 FERD3L FEV FEZF2 FIGLA FOXA1 FOXA2 FOXA3 FOXC1 FOXC2 FOXD1 FOXD2 FOXD3 FOXE1 FOXG1 FOXH1 FOXI1 FOXK1 FOXK2 FOXL1 FOXO4 FOXO6 FOXP1 FOXP2 FOXP3 FOXP4 FOXS1 GABPA GATA1 GBX2 GCM2 GFI1 GLIS2 GRHL1 GRHL2 GSC GSC2 GSX1 HES6 HESX1 HEY2 HIC2 HIF1A HINFP HMBOX1 HNF1A HNF1B HNF4A HNF4G HOXA1 HOXA10 HOXA2 HOXA4 HOXA7 HOXB13 HOXB2 HOXB3 HOXB4 HOXB5 HOXB6 HOXB9 HOXC10 HOXC11 HOXC12 HOXC13 HOXC4 HOXC9 HOXD10 HOXD11 HOXD12 HOXD3 HOXD4 HOXD8 HOXD9 HSF1 HSF2 HSF4 IKZF2 INSM1 ISX JDP2 JUN JUND KLF1 KLF10 KLF11 KLF12 KLF14 KLF15 KLF16 KLF17 KLF2 KLF3 KLF4 KLF5 KLF6 KLF7 KLF9 LBX1 LBX2 LIN54 LMX1B MAFF MAX MAZ MEF2A MEF2C MEIS1 MEIS2 MEIS3 MGA MITF MIXL1 MLX MLXIPL MNT MSANTD3 MSC MXI1 MYB MYC MYCN MYF5 MYF6 MYOD1 MYOG MZF1 NEUROD1 NEUROG1 NEUROG2 NFATC3 NFATC4 NFIA NFIC NFIX NFKB2 NFYA NFYB NFYC NHLH1 NKX2-2 NKX2-3 NKX2-5 NKX2-8 NKX6-1 NKX6-2 NKX6-3 NOTO NR1D1 NR1I2 NR1I3 NR4A1 NRL OLIG1 OLIG2 OLIG3 ONECUT1 ONECUT2 ONECUT3 OSR1 OSR2 OTX1 OTX2 OVOL1 PATZ1 PAX1 PAX2 PAX3 PAX5 PAX6 PAX8 PAX9 PBX2 PBX3 PDX1 PHOX2A PHOX2B PITX1 PITX2 PITX3 PKNOX1 PKNOX2 PLAG1 PLAGL2 POU2F3 POU4F1 POU4F2 POU4F3 POU5F1 POU6F1 POU6F2 PRDM9 PROP1 PRRX1 RAX RAX2 RBPJ REL RELA RELB RFX7 RORB RORC RREB1 RUNX3 SATB1 SCRT1 SCRT2 SHOX SMAD2 SMAD3 SMAD5 SNAI1 SNAI2 SNAI3 SOX13 SOX14 SOX15 SOX18 SOX2 SOX8 SP1 SP2 SP3 SP4 SP5 SP8 SP9 SPDEF SPIB SPIC SREBF1 SREBF2 SRY STAT1 STAT3 TBP TBR1 TBX1 TBX15 TBX2 TBX20 TBX21 TBX3 TBX4 TBX5 TCF12 TCF21 TCF3 TCF4 TCF7 TCF7L2 TCFL5 TEAD1 TEAD3 TEAD4 TFAP2A TFAP2B TFAP2C TFAP2E TFAP4 TFDP1 TFE3 TFEB TFEC TGIF2 TGIF2LX TGIF2LY THAP1 THRB TLX2 TWIST1 UNCX USF1 USF2 VAX1 VAX2 VENTX VEZF1 VSX1 VSX2 XBP1 YY2 ZBED1 ZBED2 ZBED4 ZBTB11 ZBTB17 ZBTB18 ZBTB24 ZBTB26 ZBTB6 ZBTB7A ZBTB7B ZBTB7C ZEB1 ZFP14 ZFP42 ZIC1 ZIC4 ZKSCAN1 ZKSCAN5 ZNF140 ZNF148 ZNF175 ZNF184 ZNF189 ZNF213 ZNF214 ZNF24 ZNF257 ZNF263 ZNF274 ZNF281 ZNF324 ZNF331 ZNF341 ZNF343 ZNF35 ZNF354A ZNF354C ZNF384 ZNF416 ZNF417 ZNF454 ZNF530 ZNF549 ZNF610 ZNF667 ZNF669 ZNF680 ZNF684 ZNF692 ZNF701 ZNF708 ZNF740 ZNF75A ZNF75D ZNF766 ZNF768 ZNF770 ZNF816 ZNF85 ZNF93 ZSCAN21 ZSCAN29
Column: 41467_2025_60831_MOESM3_ESM.xlsx-Sup_data_file_9-Unnamed_14

Genes (82): ASCL1 CTCF CTCFL E2F6 E2F8 FEZF2 HES5 HES6 INSM1 KLF1 KLF10 KLF11 KLF12 KLF13 KLF14 KLF15 KLF16 KLF2 KLF3 KLF4 KLF5 KLF6 KLF7 KLF9 MAZ MEIS1 MEIS2 MEIS3 MSANTD3 MYC NFIC NFIX NKX2-2 NR2C2 PATZ1 POU6F2 PRDM1 RBPJ RUNX3 SOX18 SP1 SP2 SP3 SP4 SP8 SP9 SREBF1 SREBF2 TBX18 TBX2 TBX21 TBX3 TCF12 TFAP2A TFAP2B TFAP2C TFAP2E TFDP1 THRB VEZF1 ZBTB6 ZEB1 ZFP14 ZIC1 ZIC4 ZIC5 ZNF148 ZNF257 ZNF281 ZNF331 ZNF341 ZNF343 ZNF416 ZNF449 ZNF530 ZNF549 ZNF610 ZNF692 ZNF708 ZNF740 ZNF770 ZSCAN29
Column: 41467_2025_60831_MOESM3_ESM.xlsx-Sup_data_file_9-Unnamed_22

Genes (93): ARNT2 ASCL1 ATF2 ATF3 CREB1 CTCF E2F6 E2F8 EHF ELF1 ELF3 ELK4 ESR2 ETS1 ETS2 ETV1 FEZF2 GABPA GATA4 GCM1 GCM2 HEY1 HEY2 HIC2 HINFP IKZF1 IKZF2 JDP2 JUN JUND MAZ MEIS1 MEIS2 MEIS3 MNT MSC MYC MYCN MYF5 MYOD1 MYOG NEUROD1 NFIX NFYB NHLH1 NR2F1 NR2F6 NR3C1 NR3C2 NR4A1 NR4A2 OSR2 PAX2 RBPJ SMAD2 SOX10 SOX15 SOX4 SP1 SP4 TBX19 TCF12 TCF3 TCF4 TFAP2B TFAP2C TFAP4 TFDP1 TFEC THAP1 TWIST1 YY2 ZBED4 ZBTB14 ZBTB7A ZFP14 ZFP42 ZFP57 ZKSCAN5 ZNF148 ZNF175 ZNF184 ZNF263 ZNF274 ZNF281 ZNF417 ZNF530 ZNF549 ZNF574 ZNF610 ZNF768 ZSCAN21 ZSCAN29
Column: 41467_2025_60831_MOESM3_ESM.xlsx-Sup_data_file_9-Unnamed_30

Genes (130): ARNT2 ASCL1 BCL11A BHLHE22 CDX2 CDX4 CLOCK DPRX DUX4 EBF1 EGR1 EGR2 EGR4 EHF ELF1 ELF2 ELF3 ELF4 ELK1 ELK3 ELK4 EOMES ERF ETS1 ETS2 ETV2 ETV3 ETV4 ETV5 ETV6 ETV7 FEV FIGLA FLI1 FOXA1 FOXE1 FOXI1 FOXL1 FOXO4 FOXO6 GABPA GATA1 GATA2 GATA4 GATA6 GSC GSC2 HES1 HES2 HES5 HESX1 HEY1 HEY2 HINFP HSF4 IKZF2 INSM1 KLF1 KLF11 KLF4 KLF5 KLF6 KLF7 MAFF MAX MGA MXI1 MYBL1 MYC MYCN MYF5 MYOG MZF1 NFATC3 NFATC4 NHLH1 NKX2-3 NKX2-8 NKX6-3 NRL OTX1 OTX2 PAX5 PBX1 PITX1 PITX2 PITX3 POU2F1 POU2F3 POU3F1 POU3F2 POU3F3 POU3F4 POU5F1 POU5F1B RAX SP9 SPDEF SPIB TBR1 TBX1 TBX15 TBX18 TBX2 TBX4 TBX5 TCF12 TCF3 TCF4 TCFL5 TEAD1 TEAD2 TEAD4 TFAP2A TFAP2B TFAP2C TFAP4 TRPS1 VEZF1 ZBTB11 ZBTB12 ZBTB26 ZBTB6 ZBTB7A ZKSCAN5 ZNF213 ZNF317 ZNF667 ZNF701 ZSCAN21
Column: 41467_2025_60831_MOESM3_ESM.xlsx-Sup_data_file_9-Unnamed_38

Genes (122): ASCL1 ATF2 ATF3 ATF7 BCL11A BHLHE22 CREB1 CREB3L4 CREM CTCF CTCFL E2F1 EBF1 ESR2 ESRRA ESRRB FERD3L FEZF2 FIGLA FOS GFI1 GSX2 HES5 HEY1 HEY2 HIC2 INSM1 JDP2 JUN JUNB JUND KLF1 KLF15 KLF4 KLF5 MAFF MSANTD3 MYC MYF5 MYOD1 NEUROD1 NEUROG2 NFIA NFIC NFIX NFYB NKX2-2 NKX2-5 NKX6-3 NR1I2 NR2C1 NR2C2 NR2F1 NR2F2 NRL ONECUT2 OTX1 OVOL2 PAX8 PITX1 PITX2 PITX3 PKNOX1 PLAG1 POU6F1 POU6F2 PRDM1 REL RELA RFX4 RHOXF1 RORA RORB RORC RUNX3 SCRT1 SCRT2 SIX1 SIX2 SNAI1 SNAI2 SNAI3 SOX14 SP5 SREBF1 TBX15 TBX2 TBX3 TBX5 TCF12 TCF3 TCF4 TFAP2A TFAP2B TFAP2C TFAP4 THAP1 TWIST1 USF1 YY2 ZBED4 ZBTB12 ZBTB18 ZBTB6 ZEB1 ZFP57 ZIC1 ZIC4 ZIC5 ZNF184 ZNF189 ZNF213 ZNF257 ZNF281 ZNF317 ZNF417 ZNF449 ZNF454 ZNF574 ZNF766 ZNF768 ZSCAN4
Column: 41467_2025_60831_MOESM3_ESM.xlsx-Sup_data_file_9-Unnamed_46

Paper: PMC12217943
